Paper: PMC11780538
Gene lists read by software from the paper's tables and supplementary files (Rummagene). Names were converted to human gene symbols, whatever the organism studied; row order is not kept.

Column: thnov15p1589s2.xlsx-Table_S1-Table_S1_Human_primer_sequences_for_qPCR
Genes (10): BRCA2, RAD51, KLF2, RPLP0, F2RL1, MRPL15, RPL27, TAGLN, IL6, PDGFB

Column: thnov15p1589s2.xlsx-Table_S2-Table_S2_Significantly-changed_genes_at_defined_flow_conditions
Genes (67): CD24, IL2RG, WDFY1, SNRPF, TMEM233, ATP13A2, DAB2IP, ABCA6, CEP68, TSPAN15, MAST4, IGF2BP1, ZDHHC9, PON2, ELMO1, SOX4, ACP5, CDH11, CXCL16, CX3CL1, TRERF1, A2M, RIPK3, MOSPD2, DOCK10, TUB, ZNF827, TRA2A, GDF6, SLC5A3, NLK, TMOD3, TSPAN2, DSE, IQCK, LMBR1, ADAMTS6, FAP, ABCA9, TPM1, CLIC4, TXNRD2, RGCC, YPEL2, SRC, RASAL3, ANTXR1, RUNDC3B, CC2D2A, SNRPB, PCDH19, PCDH7, FZD8, MANBAL, ITPR1, ARHGAP29, SAMD4A, CPED1, DOCK11, ABCA1, PAWR, GTPBP6, RNF207, ATF7IP2, SOBP, TMEM63B, CALCOCO2

Column: thnov15p1589s2.xlsx-Table_S4-Table_S4_Top_variable_genes_determined_by_CV
Genes (347): CKAP2L, LFNG, FAM111B, E2F1, NAALADL1, SEMA3G, SQLE, NEDD4L, SYCP2, SRL, NUCB2, HLA-DPA1, SOCS3, NRM, DCBLD2, TFAP2A, SKA1, EBF4, TMEM253, ACP5, PCDHGB6, NEGR1, LYPD1, SAT1, TOP2A, CXCL5, PPM1L, SLC7A2, CCDC74A, PDE6G, RAPSN, ITGAV, IL4I1, FLT3LG, DIAPH3, TNFSF4, MAD2L1, TMEM59L, HJURP, ACTR3B, EPS8L2, HABP4, CABP4, GSTM2, PLA2G4A, MICAL2, ARHGAP28, CENPU, FUT4, ATF3, CXCL12, RRM2, MPP2, KIF15, SLC16A6, SCN8A, DMD, F2RL1, ZNF214, POLQ, INAFM1, POPDC1, KIF14, EXO1, NOVA2, CDK5R1, FAM171A1, WDR76, VPS37D, FAM53A, AMH, SGSM1, CCDC138, FMO4, AOX1, ATP11A, TAGLN, AZIN2, RPS10, TICRR, CYP26A1, TF, TSPAN11, LAMC2, ASPM, CCDC3, ZNF385D, ATP8A1, ANKRD1, PCDH12, ZFP2, DUSP8, ICAM1, HES6, TMC7, NFE2L3, EDA, CDC6, PLEKHH2, ZHX1-C8orf76, FAXC, RAD51, DHRS13, ZCWPW1, C21orf58, RGS5, MGP, OXTR, SMC4, CDNF, PKMYT1, GARIN5A, FCER1G, KRT7, ZNF90, PROCR, GJA4, PDGFB, ATAD5, TSPAN7, HESX1, EPSTI1, PRTFDC1, FBXL8, CENPK, PLTP, ALCAM, GOLGA6L9, CCDC146, KIF24, PAIP2B, RCN3, RFTN2, CDKN3, BRIP1, GPNMB, FBLN5, CASP12, MYCL, JAG2, GLT8D2, ANTXR1, LRRC39, SHF, CXCR4, TMEM158, CFAP53, SEMA3B, BDH1, CCDC17, GINS2, HDAC9, INHBB, ADAMTS3, SOX17, POLD3, FOXM1, ARHGAP11A, PLK4, ADAMTS4, KCNC3, ITGB3, RRP8, TNFRSF9, MYH3, FAM24B, IQGAP3, SATB2, HACD4, BIN1, PLA2G4C, GINS4, TP53INP2, SNAI1, HS3ST1, DNAH7, CDKL2, OTUB2, SPOCD1, NEK2, MAPKAPK3, XRCC2, VCAN, ZNF117, TEAD3, BTBD8, SOCS2, GBX2, DNAJC6, ZGRF1, CHPF, HOPX, NDC80, DTNA, OTUD1, VCAM1, HELLS, C1S, MCM2, ARHGAP44, SLC12A5, C1orf162, ARL15, A4GALT, LRP1, ARL4D, MYH11, BRCA2, SLC2A10, CDT1, COL11A2, HBEGF, ERV3-1, PHKA1, ICOSLG, ZNF497, TIFA, SHMT1, RAB36, TMEM25, TROAP, MSX1, GADD45B, PLOD2, TRAF1, TUSC3, LRRC61, DACT3, CDC7, AOC2, RAD54L, OLFML2A, FANCA, SLC2A6, ARHGEF16, CHTF18, CX3CL1, TUBA8, FZD1, DOCK11, MYOM1, FMNL1, NID2, HYOU1, BDNF, MMP10, UHRF1, MND1, EFCAB5, MTURN, DBF4, TRIB1, DEPDC1, ANKRD44, EDN1, RASGRF2, IGF2BP1, SGK1, ANKRD35, SHC2, CPAP, EBI3, GCH1, STC1, C14orf132, MYO1D, SLCO2B1, ADIPOR2, CSPG5, TBC1D8, FAAH, CEP128, CSRP2, BMF, SYT14, PSTPIP2, EFCC1, VWCE, PDE1A, CNNM4, CDC45, CDH11, AOC3, ABAT, CYB5R5, KIF20B, SH2B2, PTPRU, GPR3, RND1, GSTM4, CERS4, MFAP2, NEIL3, ABTB2, TMEFF1, MMP17, CYTL1, NETO2, TNFSF9, C11orf91, SAC3D1, MCM8, CTH, SMARCD3, TTC32, CAMK1D, PEG3, ZFP36, CYTH3, SERINC4, HAS3, CFAP70, SLC6A16, AHRR, ENO3, VWA7, RUMY1, EFNB2, SAMD14, WDHD1, MAP6, CLSPN, RMI2, E2F2, SLC6A6, SLC44A5, JUNB, TSPAN10, MPP4, RRAD, TNIP3, OIP5, KIF18A, AKR1C2, ZNF367, BMP4, LOX, N4BP2L1, DRC11, GIPC3, LMTK1, ESCO2, CDK1, CELF6, MCM10, A1BG

Column: thnov15p1589s2.xlsx-Table_S5-Table_S5_Significant_pathway_enrichments_on_unclustered_top_variable_genes
Genes (6): BRCA2, XRCC2, POLD3, RAD54L, RAD51, BRIP1

Column: thnov15p1589s2.xlsx-Table_S5-Unnamed_1
Genes (10): GADD45B, CDC7, CDC6, MCM2, E2F1, E2F2, PKMYT1, MAD2L1, CDC45, CDK1

Column: thnov15p1589s2.xlsx-Table_S5-Unnamed_2
Genes (11): CXCL5, BMP4, CX3CL1, EBI3, INHBB, CXCL12, TNFRSF9, AMH, TNFSF4, TNFSF9, EDA

Column: thnov15p1589s2.xlsx-Table_S6-Table_S6_Unsupervised_clustering_on_top_variable_genes
Genes (138): PLA2G4A, TRIB1, DNAH7, CCDC74A, ENO3, LMTK1, PEG3, ATF3, ZNF117, DACT3, TNFRSF9, SEMA3G, SGK1, TMC7, ZFP2, EBI3, ARHGAP44, JAG2, HDAC9, TSPAN11, TRAF1, SLC6A16, MSX1, GIPC3, GOLGA6L9, CAMK1D, LFNG, INAFM1, MYOM1, SHF, CHPF, OTUD1, MTURN, POPDC1, TUSC3, CCDC146, MMP10, SLCO2B1, DNAJC6, FMO4, CABP4, MYO1D, TNFSF9, SLC6A6, CDK5R1, SOCS2, HLA-DPA1, ARL15, ADIPOR2, ANKRD44, CFAP70, C14orf132, ARHGAP28, PAIP2B, SATB2, A4GALT, TSPAN10, FZD1, RPS10, BDH1, PTPRU, CYP26A1, ABTB2, CNNM4, COL11A2, ABAT, TMEFF1, EFNB2, TP53INP2, ZCWPW1, CELF6, ATP8A1, ERV3-1, EDN1, SNAI1, TEAD3, FAM171A1, CPAP, GJA4, PDGFB, C1S, DTNA, N4BP2L1, ZHX1-C8orf76, SHC2, TBC1D8, ITGAV, AOC2, ZNF497, RFTN2, CTH, PLA2G4C, BTBD8, HES6, C1orf162, NEDD4L, RND1, ANKRD1, NOVA2, RRAD, SLC2A6, HBEGF, CXCL5, SMARCD3, ZNF90, SLC12A5, CSRP2, GADD45B, CYTH3, JUNB, CXCL12, SAT1, HABP4, PDE6G, A1BG, ZFP36, AKR1C2, FBXL8, SERINC4, AMH, CCDC3, AOC3, CSPG5, SQLE, LRRC61, KCNC3, SH2B2, CASP12, BMF, RASGRF2, EBF4, SEMA3B, AOX1, AHRR, SYCP2, SOX17, CFAP53, DUSP8

Column: thnov15p1589s2.xlsx-Table_S6-Unnamed_1
Genes (68): ACP5, HOPX, SAC3D1, RCN3, ARL4D, CERS4, ADAMTS4, TAGLN, RAB36, MGP, PLOD2, TMEM25, MICAL2, TFAP2A, PSTPIP2, TMEM158, ANTXR1, LRP1, CDH11, VWCE, ZNF214, CYTL1, NUCB2, MYCL, VPS37D, HS3ST1, NEGR1, MAPKAPK3, TUBA8, NAALADL1, LAMC2, VWA7, CCDC17, STC1, C11orf91, SPOCD1, SLC2A10, ZNF385D, KRT7, GSTM2, LOX, NFE2L3, SLC7A2, ANKRD35, HYOU1, GPNMB, IL4I1, BDNF, FUT4, ICOSLG, MFAP2, DOCK11, RGS5, ARHGEF16, BIN1, SRL, MAP6, ALCAM, ICAM1, GLT8D2, ITGB3, PROCR, RRP8, MPP2, PLTP, SYT14, EPS8L2, DCBLD2

Column: thnov15p1589s2.xlsx-Table_S6-Unnamed_2
Genes (29): INHBB, CXCR4, PCDHGB6, GCH1, PCDH12, CDNF, ACTR3B, TMEM59L, MMP17, GARIN5A, MPP4, FCER1G, F2RL1, EFCC1, OTUB2, EFCAB5, SLC16A6, PLEKHH2, TNIP3, ATP11A, AZIN2, FLT3LG, GBX2, RAPSN, FAM24B, SAMD14, SOCS3, FMNL1, GSTM4

Column: thnov15p1589s2.xlsx-Table_S6-Unnamed_3
Genes (112): SGSM1, NEK2, SLC44A5, HAS3, CYB5R5, CCDC138, CDK1, NID2, ZGRF1, DMD, BRCA2, EDA, E2F1, HACD4, LYPD1, PLK4, PRTFDC1, RUMY1, CLSPN, ESCO2, ARHGAP11A, GPR3, POLQ, MCM10, BRIP1, CX3CL1, SKA1, TROAP, RRM2, MYH11, CDKL2, KIF18A, RAD54L, PDE1A, IQGAP3, CENPK, SMC4, MCM8, KIF15, BMP4, TSPAN7, KIF20B, FAM53A, TICRR, HESX1, SCN8A, FOXM1, CDKN3, FBLN5, NDC80, OLFML2A, RAD51, KIF24, VCAN, WDR76, TTC32, PHKA1, C21orf58, DRC11, DBF4, WDHD1, MYH3, FAXC, ASPM, CDC6, GINS2, E2F2, PKMYT1, FANCA, DIAPH3, POLD3, XRCC2, DHRS13, GINS4, RMI2, TF, MAD2L1, ZNF367, TMEM253, PPM1L, MCM2, FAM111B, SHMT1, KIF14, IGF2BP1, CDC7, EPSTI1, TOP2A, LRRC39, HJURP, NETO2, OIP5, TNFSF4, CENPU, CKAP2L, DEPDC1, UHRF1, MND1, ADAMTS3, OXTR, NEIL3, EXO1, TIFA, CEP128, FAAH, HELLS, CDT1, CDC45, CHTF18, VCAM1, NRM, ATAD5

Column: thnov15p1589s2.xlsx-Table_S7-Unnamed_1
Genes (110): F2RL1, NID2, EPSTI1, VCAN, CHTF18, LOX, RAD51, DBF4, XRCC2, SKA1, TNFRSF9, FBLN5, RRM2, CDT1, IQGAP3, PLOD2, POLQ, NEK2, RAD54L, TNFSF9, KIF18A, GINS4, JUNB, RMI2, ADAMTS3, CDKN3, CDK1, SHMT1, NEDD4L, FANCA, CENPU, ESCO2, MND1, FOXM1, HJURP, PKMYT1, TROAP, SLC2A6, SLC7A2, TRAF1, TOP2A, BRIP1, E2F1, ATF3, ICAM1, ITGB3, E2F2, VCAM1, MAD2L1, MYH11, GADD45B, OIP5, EDN1, CLSPN, MCM10, SAT1, CDC6, ZFP36, TRIB1, ADAMTS4, NEIL3, SLC16A6, KIF15, MGP, HDAC9, DIAPH3, MSX1, GINS2, SMC4, DEPDC1, DCBLD2, MCM8, KIF20B, BMP4, ICOSLG, BRCA2, ABAT, SGK1, JAG2, ENO3, MMP10, CDH11, BDNF, MFAP2, MCM2, KIF14, DMD, CDC45, EXO1, GCH1, ARHGAP11A, PLK4, NDC80, HBEGF, CDK5R1, PEG3, TAGLN, CDC7, ITGAV, SEMA3B, CSRP2, LAMC2, SOCS3, DTNA, POLD3, RRAD, CENPK, PDGFB, HELLS, SLC6A6
